Source: Rummagene, which extracts columns of genes from supplementary tables. Genes are given as human symbols even where the study used another organism, and not in the table's order.

Genes (5): CCL2 IL6 HPRT1 MRC1 IL10
Column: 41420_2019_Article_198.nxml--Gene
Caption: 5 s and 60 °C for 30 s; and dissociation at 95 °C for **1**  Primer sequences for the amplificationTNF-αIL-6IL-10MCP-1iNOSArg-1CD206HPRT

Paper: PMC6642179
